Source: Rummagene, which extracts columns of genes from supplementary tables. Genes are given as human symbols even where the study used another organism, and not in the table's order.

Genes (297): VPS39, ALK, TPCN2, TRIM33, SLC24A5, DRD4, GPNMB, OPRL1, HPS4, OPRD1, CRH, CD63, EDA, NRARP, WNT1, EDNRB, ITGB2, BNC1, NRG2, MYO5C, MYO7A, GPR143, TFEC, OCA2, FIG4, BLOC1S4, TFAP2E, TRAPPC6A, ARCN1, SOX10, BLOC1S3, RAB11B, SOX18, WNT3, CREB1, SPR, GATA3, TXNDC5, RAB27B, ADAMTS20, SDCBP2, MYCBP2, CSF1R, ADRB1, TFEB, ADAMTS9, KIF13B, ERBB2, RAB3IP, AP1G1, PCBD1, MEF2A, TCF7L2, OVOL2, SOX3, SCARB2, ATP6V0B, DRD3, AP1G2, IRF4, TRIM24, BCL2L1, GPC3, BAK1, NF1, CITED1, PSEN1, SLC24A3, DOCK8, IRF8, IMPDH1, HDAC1, GATA2, MBTPS1, GCH1, TFE3, MED12, AP3D1, TRIM66, TH, MYCN, MEF2C, IGSF11, TRPM3, MYO5B, SDCBP, GLI1, ITGB1, BRSK2, CHM, KITLG, KIF13A, IMPDH2, RAB32, FHL2, PAICS, MTREX, GFPT2, CRLF1, MIB2, SNAI3, MEF2B, ECE2, OPRM1, GNA11, OVOL3, TFAP2B, SOX9, ECE1, BNC2, GFPT1, GLI3, APC2, FLT3, IKBKG, PDGFRA, EN1, SNAI2, USP13, DRD2, EDN1, RAB1A, AP1M1, SOX6, OPTN, FBXW4, GNAQ, PAH, CDH4, HDAC2, MREG, VAT1L, MYRIP, PCBD2, FGFR3, WNT3A, IRF9, SNAI1, EDN2, PTS, CLCN7, SOX2, OSTM1, PMEL, TRPM1, MCOLN3, OVOL1, CDH2, RIC8A, DOCK7, VPS33A, NRG1, PRLR, LMX1A, HPS3, SOX13, SHROOM3, DCTN2, MIB1, SOX8, MCOLN1, RAB1B, SLC7A11, HSD3B7, HPS5, DTNBP1, PPP1R27, TCF7L1, TRPM6, SHROOM2, ERBB4, PSEN2, TFAP2D, EN2, MYO5A, MED12L, MC4R, ADRB2, KCNJ13, MLANA, BLOC1S5, RAB11A, KIT, MCOLN2, LRMDA, EDN3, ZEB2, MRAP2, MC3R, GHR, MYCL, FGFR2, LTK, CMYA5, PAX3, RABGGTA, SOX5, TRPM7, SFXN3, MEF2D, LEO1, FHL5, RNF157, USP5, CSF1, MC5R, MLPH, BRSK1, FREM3, FGFR1, GLI2, EDNRA, TRAPPC6B, SOX1, EGFR, DCTN1, FHL3, RAB38, MPV17, PDGFRB, SHROOM4, BLOC1S6, HPS6, GCHFR, SNAPIN, SCG2, GPR161, AP1M2, ITGB7, ADAM17, QDPR, CORIN, TYRP1, AP3B1, APC, RNF41, VPS11, ATF1, FREM2, IPPK, ANKRD27, SOX17, BCL2, TCF7, BLOC1S1, SMTNL1, GPC5, OPRK1, ATRNL1, KEL, LYST, ADRB3, DOCK6, TFAP2A, LMX1B, RAB27A, GART, MAP2K1, FHL1, MYC, RAB17, MYO7B, MAP2K2, VAT1, HSD3B1, CITED2, BLOC1S2, EDAR, SHROOM1, MGRN1, FGFR4, SFXN1, RIC8B, VPS18, TMEM33, SLC24A4, TFAP2C, ZEB1, CTNS, RAB3IL1, SF3B1, FZD4, LEF1, NSF, POMC, GATA1, GH1, MC1R, HPS1, ERBB3, MITF, CREM, ATRN, TYR, PAX7, SLC45A2, AP3B2
Column: MEC-34-e17732-s003.xlsx-known_pigmentation_genes-gene

Paper: PMC12573741
